Paper: PMC9357687
Source: Rummagene, which extracts columns of genes from supplementary tables. Genes are given as human symbols even where the study used another organism, and not in the table's order.

Column: ECAM2022-9230341.nxml--Symbol
Caption: genes were intersected using Venny 2.1.0 to obtain 93 potential targets (Figure 6(a) and **Table 1**  The 93 potential target genes of Huoxiang Zhengqi Dropping Pills prevented heatstrokePGRADRA1AKCNMA1RELADPP4LTA4HPIK3CGADRA1BACHEADRA2AKCNH2IGF2CHEK1EGLN1SLC6A3PLAUSLC6A2AHRADRA1DHTR3ACD163MAOBCHRNA7HTR2CMAOAADRA2CPRKCDCCNA2PLA2G4ACDK2NOX5CCNB1GRIA2PTPN1APODRXRAFABP5CHRM3PTGER3TEP1CA2CHRM2OPRD1LYZEPHB2BBC3
Genes (47): CCND1, TIMP1, PTGS1, PDE3A, BAX, HIF1A, TP53, MAPK14, ADRB2, GSK3B, JUN, AR, PTGS2, NR3C2, PON1, MMP1, ESR1, FOS, CASP3, MMP9, CCL2, F10, PPARG, IL6, F2, SLC6A4, FN1, CASP9, MAP2, HTR2A, CXCL8, SCN5A, TNF, F7, PRKCA, CREB1, NOS2, MAPK8, NOS3, CASP8, OPRM1, TGFB1, AKT1, PNP, ADRB1, MPO, BCL2

Column: ECAM2022-9230341.nxml--Symbol_1
Genes (46): OPRD1, HTR3A, PLAU, PLA2G4A, IGF2, FABP5, CCNA2, ACHE, TEP1, LTA4H, CHRM2, CHEK1, SLC6A3, RELA, PRKCD, ADRA1B, APOD, CHRM3, CHRNA7, EPHB2, ADRA1D, LYZ, HTR2C, CA2, PTPN1, ADRA1A, PIK3CG, KCNH2, GRIA2, RXRA, BBC3, EGLN1, ADRA2C, MAOB, ADRA2A, PTGER3, MAOA, KCNMA1, CD163, CCNB1, AHR, NOX5, DPP4, PGR, SLC6A2, CDK2

Column: 9230341.f1.docx-1-Symbol
Caption: Table S1. Characteristics of active ingredients in Huoxiang Zhengqi Dropping Pills. Table S2. The 128 target genes of Huoxiang Zhengqi Dropping Pills active ingredients  Click here for additional data file
Genes (64): LTA4H, PDE3A, AKT1, IGF2, EGLN1, ADRA1B, NOS2, F10, NOS3, CCND1, RELA, ADRB2, MPO, TGFB1, ADRA1A, TIMP1, KCNMA1, CASP9, CHEK1, KCNH2, CASP3, TNF, PTGS1, MAP2, PLAU, CXCL8, CASP8, ADRB1, FOS, HTR2A, HIF1A, SCN5A, GSK3B, ESR1, BCL2, NR3C2, PPARG, PDE10A, MAPK14, OPRM1, ADRA2A, PIK3CG, SLC6A3, PGR, MMP9, MMP1, FN1, F7, TP53, SLC6A2, IL6, MAPK8, DPP4, SLC6A4, PON1, MCL1, F2, AR, BAX, PTGS2, CCL2, CREB1, PRKCA, JUN

Column: 9230341.f1.docx-1-Symbol_1
Genes (64): GABRA6, FOSL2, NOX5, GRIA2, HTR2C, CALM2, ADH1C, CHRM2, PRKCD, GABRA5, CA2, PLA2G4A, CYCS, FOSL1, CALM3, NCOA1, CALM1, CHRM3, PNP, MAOA, CHRM5, TDRD7, TEP1, AHR, GABRA3, CCNB1, KDR, AHSA1, GABRA2, PTGER3, CHRNA7, LYZ, PRSS1, RXRA, OPRD1, HSP90AB1, NCOA2, CHRNA2, CHRM1, RXRB, FABP5, PTPN1, ADRA2C, HSP90AA1, ADRA1D, GABRA1, CHRM4, CD163, ACHE, CDKN1A, HTR3A, MAOB, APOD, CCNA2, CDK2, EPHB2, EIF6, BBC3, CTRB1, PKIA, NFATC1, ADH1B, TOP2A, PIM1
